Source: Rummagene, which extracts columns of genes from supplementary tables. Genes are given as human symbols even where the study used another organism, and not in the table's order.

Genes (338): PALD1, SLC12A2, DLD, IL4R, IFNAR2, CXCR2, MMP1, PPM1D, CALR, FKBP5, MKNK2, NQO2, IRAK3, NOP9, AKT1, POLB, ITGB5, PSME1, MAPK6, HK2, BYSL, PHC2, STAT1, APPL1, CASP4, BIRC2, TRAF2, IL23R, VEGFA, TFRC, TANK, MAP3K8, WDR77, DNAJA1, LRRFIP2, TJP3, FASLG, USP18, TIRAP, MST1R, GDA, EGFR, AICDA, RABGGTB, PSEN1, VDAC3, HERC5, ENO1, CCL8, MME, NFKB1, CHUK, MAMDC2, CTNNB1, SP110, MACC1, WWP1, KLF11, ARAF, IL12B, NFKBIE, HSPD1, WASL, ATF4, SH3BP5, CD47, FNTA, SDC4, TRAF6, TARS1, MKNK1, ZNF219, PTPN1, UBE2N, SGK1, TOP2B, TUBA1C, PSME2, CBL, HCK, IL17A, DDA1, NEDD4, TLR2, CXCR4, TINF2, ATP2B1, ORC4, VDAC1, TNF, VCAN, HCLS1, TNIP2, NOL3, IL1A, ISG15, STAM2, TNIP3, SLC2A1, TGFB1, PDK2, RAB7A, ZC3H12A, CYCS, NOS2, NFKBIZ, FASN, RAB5A, STK3, PPP1CA, NFKBIA, COPS5, MAPK8, CASP1, PTK2B, ADK, WAS, PGAM1, PIK3R3, ARPC2, CEP250, PSMA4, KPNA3, PTBP1, MARCKSL1, ARID5B, SLC44A1, FOSL1, TLR9, NLRP3, SAMSN1, TP53, UNG, GCH1, PARD6G, RRAS, EIF3I, TNFAIP3, CRKL, CD38, TRAF1, FLNB, DLAT, ADA, BCL3, TBK1, IRF1, DAXX, SPOP, PTPN12, EIF4B, PSMA1, CTSH, ITGAL, ADORA2A, CALCOCO1, UBA7, GDI1, AHSA1, GRK5, C1QB, IL18, JAK2, CXCL5, HBB, F3, APP, HSPB1, IRF7, ATF3, UFM1, TNIP1, BATF3, IL12RB1, IL6, MYD88, CD40, PLXNA1, PSMA2, JUNB, NDUFV2, SOCS3, CD79A, BAIAP2, FGF1, IER3, CDKN1A, EIF6, PEA15, ADRB2, TNFSF9, ALDOA, UBE2E1, MMP9, RNF41, CCL20, CALM1, PSMA5, IL6ST, SNAP29, TAB2, HSP90AA1, RHOQ, CD14, VASP, RNF19A, ELN, HIF1A, CD80, PLG, SH3PXD2B, IL7R, TYK2, CCR5, IL12RB2, FIBP, IL33, GSTM1, SLC11A2, CD9, GGH, NR1D2, MOV10, LTA, PRDX1, TBC1D4, TF, IL12A, PTGIR, CTLA4, CD1D, CCDC88C, HSPA8, SOD1, TUBB6, IL1R1, CFLAR, AHCYL1, HAVCR2, HSD17B7, RALBP1, PSMC4, MCL1, IFNGR1, FBN1, TRAF3, PGK1, NFKB2, CCL4, BIRC3, FOXO4, CD274, CHMP5, CXCL2, ITGA6, ATG9A, PGAM5, IL1R2, PSMA6, KLF5, PDE8A, PSMD3, CORO1C, LDHA, ALB, PTGS2, DENR, RAF1, METTL1, SNAI1, LYZ, MAPK1, CD44, LYN, PPP2R2C, CFD, CASP8, FYN, CDCP1, JAK1, CABLES1, XRCC5, FCN1, MAP3K5, CCDC85C, PTX3, DUSP7, CDC5L, FBXW11, WNK1, DTYMK, EIF2AK2, DUSP8, HSPA1A, IFIT2, UBC, DUSP16, EBI3, EIF4G2, NFATC3, SLC17A5, LGALS9, UIMC1, UBE2J2, USP15, NEU1, IRF3, MORF4L2, ALOX5, FICD, GPD2, S100A8, SOCS1, STAR, RPA1, IL32, IL10RA, TSG101, EVI2A, PIK3R1, CCT8, STIP1, CEBPB, MAPK3, CISH, BATF2, ELOVL1, MX1, RIPK2, ARL6IP5, NOD2, ISG20, CFB, FCGR3A, NFKBIB, PRDM1, PDE4B, OPTN
Column: 12864_2021_7643_MOESM4_ESM.xlsx-5_24_hpi_DEN_input_gene_set-Gene_symbol

Genes (493): RPS12, MAP3K8, IFI35, PSMB3, ACTR1A, FOSL1, GPAM, UFM1, UNG, CALR, BAG1, BNIP1, TPM3, BCL2, WDR6, MAPKAPK3, IL23R, CPSF1, MYD88, XRCC6, FBN1, FASN, SEC24B, UBQLN1, MX1, JAK2, PIK3R5, NEDD4, SPNS1, PSMC4, MAP3K5, GTF2I, MAP2K4, PML, TIRAP, ACSL1, CD79A, TAB1, CASP3, TNFAIP8, ADRB2, NEU1, URB2, FIBP, TMA16, TF, CCL2, FADD, CALM1, HK2, MARCKSL1, PTPN12, SLC25A6, POLR2D, MKNK1, PSME2, NSFL1C, BID, CFD, YIPF1, ORC4, DCK, SRP19, IL6ST, IRAK2, PSMA1, GAPDH, SEC61A1, CALCOCO2, PSMD11, DLAT, FKBP5, TRIM27, MAPK3, AGPS, VCAM1, BATF3, RNF41, HMOX1, YARS1, STK3, NQO2, PSME1, TMEM33, USP25, ASL, DTX3L, PSMA5, ADRM1, MSH2, SNAI1, MCL1, EIF3I, TNF, CEBPB, CDCP1, CCR5, RPS6KA4, RAB8B, OPTN, IL12RB1, IL12B, AKT1, MAMDC2, PIK3R1, UMOD, THRB, PTBP3, DNAJB4, TCF7L2, LYN, PARP14, ALDOA, SNW1, PDK2, NLRP12, NMI, TNFSF9, DAZAP1, SOCS1, PSMD1, TAP2, USP4, CANX, SOD1, CORO1C, NEDD9, TLR2, KRT8, LRRFIP2, HIF1A, DDA1, PTK2B, SERTAD1, ATF4, STIP1, CD80, SLC17A5, TRIM14, MST1R, PLXNA1, CCT8, TAX1BP1, LDHA, MAFG, PNKD, LYZ, ARHGDIA, TRIM24, APP, CAPN1, IL1A, PSMC6, SDC4, SRSF3, EZH2, RBCK1, PSMA7, NFKBIZ, NFKBIA, PIN1, KCMF1, RAB7A, SIN3A, CALCOCO1, MTOR, RPS4X, FAF2, NFKB2, RIPK3, PSMA4, CDKN1B, PHF7, MSH6, FAS, ENO1, PARD6G, LIN7C, GRINA, UBA1, TNIP1, HADHB, RIN2, NLRP1, PGK1, USP18, EIF4B, NCOA1, BCAR1, CNOT7, DDX21, DUSP16, ITGAL, STAT1, IL7R, CUL7, PSMD3, LMNA, NDUFV2, EIF6, IER3, POLR2C, SKAP2, RICTOR, GPD2, BRD8, MEX3C, NFKBIL1, PSEN1, TERF2IP, CDC5L, LPXN, TARS1, PSMA2, METTL18, ELN, LTA, TNFAIP3, DNAJA1, IFNGR1, POLB, IL15, GCH1, CD40, PARP10, GRK5, BCL2L12, RIPK2, VPS33A, SAMM50, MMP1, PSMC3, CBX5, PDHB, UBC, MLKL, IMPA1, TUBA1A, LBR, GGH, SOCS3, ADK, IL4R, VCAN, NPHP1, TAB2, S100A8, CDKN2AIP, LAMTOR3, SP110, IFIT2, CHMP5, DNMT1, TRAF1, ALB, USP15, CYP51A1, CCL8, RAD23A, WBP2, XPO1, VDR, TRAF6, CCT5, ETF1, NDRG1, TANK, TFG, RNF114, DNAJB1, MEF2C, IGFBP3, SLC25A5, FOXO4, SLC11A2, FIS1, NFKB1, HFE, PDE4B, PSMC5, PTGS2, IRF1, PRKD3, TSG101, UBE2J2, NOS2, CDC40, DLD, PDCD4, CRK, TP53RK, MUC1, TCP11L1, WASL, IPO9, ANXA3, LGALS9, IL1R1, CIITA, CFB, RIPK1, CCT6A, SMAD3, TNIP2, NQO1, HBB, RPA1, PTPN1, ADAM17, METTL1, FUS, ATXN3, RNF19A, APPL1, TFRC, TOX4, BAG3, SNX27, ADORA2A, TNIP3, TNFRSF1B, MKNK2, HERC5, NPLOC4, IFI16, RPS27A, TNPO2, PGAM5, GTPBP8, XRN2, PTBP1, CXCL2, CEP250, DENR, DUSP1, CCL20, PSMA3, ST13, DYNC1LI1, VDAC3, PIK3CG, JAK1, NFE2L1, PCNA, TOP2B, IKBKG, PSMC1, GJB2, TFR2, CABLES1, PSMD14, PSMD2, UBA7, WWP1, PPP2CA, UBE2J1, STAM2, IFNAR2, GTF2B, ISG15, IL6, MAPK8, MAZ, HMGB1, STAT5B, HSPE1, CARS1, NFKBIB, CXCR4, HAVCR2, AICDA, RABGGTB, VDAC1, CD38, HSPA8, VIM, MMP9, TLR4, PSMA6, PSMD8, NLRP3, PPA1, PSMD12, LZIC, ACTN1, CCL4, TRIM21, IRF3, BCL3, PTGES3, PELI1, CTSH, PICALM, TNFSF10, ARAF, OFD1, TLR9, CXCL5, SGK1, LAT, PALD1, BLM, DUSP7, IRF7, EIF2AK2, CCDC85C, CD44, CTNNB1, SFXN3, SLC2A1, CXCL10, CASP8, ARCN1, NOD2, TICAM2, RXRA, DHX8, SFN, ARID5B, BFAR, PHC2, CDKN1A, UBE2L3, GDA, CFLAR, KLF11, PRDX1, ZC3H12A, FYN, NUP98, FUT4, CASP1, NUDT21, MORF4L2, ARF4, BAIAP2, FCGR3A, TYK2, BATF2, NOLC1, PSMB2, IL1R2, CD14, ACP3, STX11, HSP90AA1, CASP4, NLRX1, CD274, CTSD, CD86, DDX19B, STAT4, IPO5, HIPK3, MBP, LGALS3BP, IL17A, JUNB, MAPK1, RAPGEF6, STAR, ATP2A3, SNAP29, DAPK3, AHSA1, BIRC3, CBL, ADA, SMARCB1, HSPB1, ZNF395, GLUL, TRAF2, DNAJC7, DDX3X, DIP2A, PANX1, RRAS, CYCS, VEGFA, PEA15, CLIC1, ALOX5, HMGA1, BSG, PIK3R3, TRIM8, CRKL, CLASP1, ATP2B1, DAXX, CTLA4
Column: 12864_2021_7643_MOESM4_ESM.xlsx-6_48_hpi_DEN_input_gene_set-Gene_symbol

Genes (1562): STK17A, RPL18, LIPC, RNF41, TMOD2, METAP1D, MKRN3, RND1, RPS12, OPRM1, ACSF2, PROM1, BCL2L1, PLAG1, CPT1C, RFC4, TMEM50B, SDF2L1, POLR3D, CAD, PRR16, IFI6, CHKB, CCDC80, SLC16A6, GLDC, ABCA7, BEAN1, SYNE1, KANK3, PCDH17, CYP51A1, VIL1, IGFBP7, OTOGL, MMP1, RHEBL1, IFI35, ZNF782, LGALS1, INTS2, HOOK2, PCED1B, ANP32A, PTGFRN, FOXP2, EBI3, SFRP4, SPRED2, HECW2, NR1I3, RNF149, TNFSF9, RPS11, TAF7, A4GALT, NELL2, MBNL2, FGD4, ARSA, CCDC169, MCM10, ACOXL, HEG1, N4BP3, F11R, ZC3H12D, SPINT3, AEN, CLGN, ZPBP, CD302, RNF13, PSPC1, CHP1, CFAP210, IL11RA, SIGLEC8, EPAS1, ZNF45, ZNF593, CD80, SYNPO2, LIG3, TPM4, MT2A, TAS1R3, ZNFX1, DES, RPL32, RPL5, ATP10D, ESR1, NAP1L1, PPIL6, MEP1B, LRGUK, RAPH1, GZF1, VPS39, TMEM140, DNM2, ADAMTSL4, ZC2HC1B, JUP, ARMC2, HAVCR2, C1QC, KLHL9, RPS4X, IFT27, PRPSAP2, CLN3, SRA1, GNG5, QSOX2, IGF1R, CNTNAP4, DUSP6, FANCE, MIDN, ANKMY1, SLC9A9, GIMAP8, RASA2, AMBN, OTULINL, TLCD1, ATP2B1, SPACA9, GPR157, SIGLEC1, WFS1, NET1, PLA2G15, FGL2, SUSD3, PSMA5, WEE1, SCAND1, LYL1, IFNGR1, ISG15, HMGA1, NOCT, MOG, SPEF2, PEX7, DYNC2I2, RETREG2, MLKL, POLR1F, SLAMF1, NKD2, CMAS, SBNO2, KLHDC9, POLR2C, GJB2, GNA14, ASMT, MMP24, AK3, LRATD2, SRXN1, IGSF8, RPL9, PLEKHA4, NUP210L, SUPT4H1, IL1RAP, ANAPC11, S1PR2, INHBB, STXBP5L, CILK1, WDR77, ADCY10, NIPAL2, HERC5, PIGB, OTUD7B, ITGA5, GRHL1, ZNF596, AVIL, PRMT5, ADAP2, KLF7, OSBPL3, GSDME, PIP4K2A, OVGP1, DYNC1H1, SYMPK, COMT, PPP1R36, GALK2, SURF6, WNT5A, STAB1, MYO1B, SLC17A9, CREG2, PBXIP1, TEX30, PDE4B, SCN2B, FGD2, PLEKHG5, AGMAT, DCLRE1B, HMGN3, GAS1, SMYD4, ZNF775, CTTNBP2, ALDH2, FLT1, FLNA, CCL16, VLDLR, WDR73, SHB, TWF1, PEDS1, FASTKD2, ADAR, FAM171B, LIN54, P2RX1, PLAUR, MCAT, GAS2L3, CSF2, ANKRD35, FSTL3, SEMA4C, FAM47E, TTC9B, TMEM52B, CHCHD7, EID1, DPP9, NHSL1, FTL, STPG2, HLX, ZNF300, OCLN, IL1B, IGF2BP2, ZNRF2, HPDL, PLXNA2, AVL9, RAVER2, SLC28A3, TBC1D4, PINK1, GDF9, TSPAN18, RASGEF1C, CPLANE2, UBE3D, TEK, ZMYND12, LRRK2, PPM1K, CA2, HCRT, DBT, NDUFA3, CLDND1, VASH1, SLC39A10, MAPKBP1, IVNS1ABP, CD28, INPP4B, NCOA2, MS4A7, DFFA, SIGLEC11, TAGLN2, PARP10, CCNG2, DNPEP, KLF5, GBP4, MAFF, KCNJ15, POU6F1, CTSZ, ATP23, LCK, IRAK3, SH3GL2, EZR, MTSS1, ITGB8, SWAP70, CYP4F2, PDE12, ADAMTS17, OCA2, SMPDL3A, NFE2, BATF, CFDP1, ABHD8, CEP43, SACK1H, SMIM33, APPL2, TRPC1, EVI2A, HERC6, HDAC7, DCBLD2, GSTM1, RALYL, CCR6, TCP11, CMPK2, RPF2, BIN3, SDS, SLC23A1, TEX35, UTP3, GSTM3, TMEM181, CAPZA2, GPT2, APP, TMEM231, POU4F1, NFKBIZ, FKBP5, MCF2L2, IL6, ATP6V0A2, PCTP, RHOH, RPL21, TMEM232, CRLF3, UTP20, RRH, MST1R, AHSA1, SLC6A9, MEDAG, NPM3, TATDN3, HIRIP3, CRABP2, CCDC18, CCDC39, CAPN10, SHMT1, URB1, ABTB2, PEA15, MYO1H, BACE2, FAM114A1, PPP1R1B, PLA2G4F, FMO5, FAM53A, TBPL1, NFE2L3, UTP15, COA4, CASQ1, CDC42SE2, GGT1, ZNF8, CLU, ZBTB7C, NSUN6, CNTN6, STAT2, ZBTB47, CTNNBIP1, TASP1, GHSR, CINP, KIF7, PTPRB, H2AC14, GARIN1B, CXCL5, PTPRN, WTAP, ZNF280B, OGFRL1, IGFBP3, SDCBP, BCAS3, CDK6, DENND5A, ASIP, CRYL1, DCAF10, EIF2B4, CACYBP, MMACHC, CAMK1, STAC3, PRDM8, TRMT6, DPH3, CAPN11, SNAPC4, SCN1B, GLIS3, MAP3K20, TPD52, GLUL, SLC20A1, AGAP3, FMNL1, TSPAN13, CHST11, CYCS, RPL39, SAG, RPL26, RNF168, ZCWPW2, ZNF768, SYNGR3, SH3BP1, RPL22L1, GGN, RABIF, CDK5, RPIA, LZTS3, RNASE13, CAVIN3, PPP1R16A, TSR1, PPP1R9B, KNSTRN, ABCA13, IL36B, CYYR1, SVIL, CORO2A, RPS24, TGM2, MFNG, CXCL2, PNPT1, MED18, LRP8, ITGB1, MDFIC, JAM2, ARAP3, PSD2, ABCA9, PDXK, S100A9, RGS6, SINHCAF, PLA2R1, PAK6, VWF, PKIB, INPP5B, KANK2, EPSTI1, CAMSAP1, POC1A, TDP1, XRN1, FLNB, DERL1, SOCS2, CALCOCO1, NEURL1B, SELPLG, ADCY1, HSD17B3, SLC33A2, RAI14, PHOSPHO2, DHRS3, SPTB, POU3F1, TXNDC16, SULT1B1, AHI1, FABP4, RHOC, PCDH12, PPFIBP1, SELL, FRMD4B, PARM1, SPRED1, RFX2, JUNB, PDIA4, DAPP1, PLCB2, TMC4, NALCN, EYA2, BORCS7, FRMD4A, ALG9, NCLN, PELP1, TGIF1, GPSM2, SEMA3C, RGS12, RAF1, RBL1, TRIM59, CBX1, S1PR3, CDADC1, GCA, HAUS4, DPYSL2, PHLDA3, ATP8B4, FAM229A, MAP2K4, HEBP2, PDLIM5, ABHD18, TERB1, SLC16A14, ATOSB, TRIM21, SPRY1, HHAT, NOL9, SGIP1, TRAF5, APOE, CD24, MED22, ARTN, LSG1, SELENOF, ABCA10, DGKI, CEACAM19, RNASEH2B, SLC22A4, ICMT, YPEL4, PLXNA4, RPS6KA2, UCN, CDKN1A, LACTB2, WDR19, CARNMT1, WWP1, NEK11, SYCP3, MEX3A, WDR5B, KRTCAP2, NCKAP1L, PLAGL2, LRRC63, MMP12, P2RY11, NLE1, KLHL32, PFDN4, WASF3, HYAL1, TLE3, RALA, TNS2, SEC63, HSPG2, GPR18, ACOD1, SNX9, HYKK, MOGAT1, EPHX3, TNFSF8, LAT, SLC7A7, SFMBT2, GRAMD1C, PACC1, XRCC5, PPP1R3B, NPLOC4, CHRAC1, AKR1B1, ASGR1, ANKRD63, GPR183, DARS1, RFESD, OSBPL11, TRIM45, SLC39A5, FIG4, BTG2, PDZD2, DNAJC28, AFAP1, SLC44A3, ZBED5, HACD1, CFAP45, BBS12, RPL36A, ITSN1, CD2, RGCC, NOP10, CXCL3, EPHA2, CLIC6, ITGAV, PPP2R5A, VAMP1, PXMP2, TRAPPC5, WIPF3, NAB2, TMBIM6, MFAP3L, FMNL3, RAG2, NAGA, KDM1B, HENMT1, CYB5D1, ADD2, IMPG2, CD53, RPL13A, LINGO3, NFIB, UBE2L6, PCYT2, NT5DC3, NIBAN2, TOX, MFGE8, RSL24D1, PRG4, TNFAIP3, EPM2A, CCDC152, NAALADL2, CCDC57, SYNJ2, KSR1, RNF169, FAM234B, RAPGEF4, LRRC32, DLK2, SLC7A1, SPINT1, DGKD, CCL20, CALML4, ZBTB46, MOV10, SLC39A8, CNN3, CD101, HSD17B1, TFAP2E, NME8, EREG, RPS19BP1, EEA1, EPB41L2, METTL13, FNIP2, PDE1B, TNFRSF6B, PTPN12, TENT2, CASR, MB21D2, ANO9, VPS13C, GALNT6, PTTG1, PSMA2, PLEKHM3, EPB41, SAXO6, LRRIQ3, MMP3, CCIN, ZMYND10, PIK3R5, IRF9, ALDH6A1, MID2, SAMHD1, ARHGEF2, PRR15, SLC25A42, SLC25A36, NRXN3, FBXW7, USO1, EHHADH, SH2D4B, CD36, TET3, CA4, EFCAB8, NEUROG2, ASCL4, MAST2, SNX11, CBX7, SPATS2L, EIF4E, TRAM2, RPS25, TECRL, CEP170B, HSD17B12, CEP152, ECE1, ARSB, TAL1, VMA22, GTSF1, NAPSA, CDCP1, EIF3J, PPBP, ARHGEF1, BMP1, MRPL15, COL23A1, LBR, FNDC4, GANC, PSMF1, PHC2, GCKR, DHDH, ATP2A2, RPL27A, GALNTL6, TRIO, KLHL33, SH3BP5, MT1A, MCOLN3, PGM5, PACRGL, C1QA, RPLP1, SPRED3, CALHM6, DNAAF4, ALDH3A2, STMN1, TCP11L1, NECAP2, PDGFC, NKG7, KBTBD3, ZNF286A, MAGI2, DMC1, CREG1, CHST1, MAPK7, AVEN, MCOLN2, NCR3, EFNA2, IRAK2, DNASE2, FAM111B, KTN1, PON2, GRIK1, STING1, FBXO25, SIK1, IL4R, EXD1, TMTC2, PFN2, SAMD12, NFIA, KCNK13, CRTC3, ABCD4, PDZK1, NLRP8, B3GALT1, IL1RN, CCL22, OPLAH, DTHD1, MXD4, CHAC2, HEATR4, RPS3A, DAO, CTNND1, RAB27A, SLC41A1, HACE1, AIF1, ACP6, LPP, MAP3K14, CIRSR, MAP3K12, ACTRT3, SHD, PSMD14, LASP1, PCED1A, VAT1, DLL1, TMEM215, CELF1, MACROD2, TSLIG1, STK17B, TMED8, TXNRD3, PADI4, GOLGA2, SCLY, GDA, GGCT, RAPGEF3, IBSP, MAN1C1, NOTCH2, PUM3, FKBP4, PRKCA, KLHDC1, RPS8, TFDP2, EEF1B2, DEPDC7, ABAT, GPBAR1, PHGDH, TNFSF14, GNG11, IFRD1, LXN, CAPN3, RPL35, HDGFL3, ADHFE1, PTMS, UBE2J2, TRAFD1, TCAF2, TRAPPC6B, GUF1, SESN1, LAMB2, LMO2, WDSUB1, RALGAPA2, HLCS, ZNF296, MICALL1, TNIP1, THUMPD1, SDCCAG8, BBS10, TENT4A, SLC2A6, SLC16A13, BOC, SELENOW, KBTBD2, SAMD3, CRKL, TXN, ETV5, HABP4, PYGL, ARL14EPL, ROBO1, TNNI3K, ABCC1, CSF3, CCDC9B, DHX33, CRYZL1, RCAN1, APPL1, MYC, TAF4B, SCHIP1, EEIG1, COMMD10, ZNF891, BAMBI, ADGRG6, PTGER4, FAR2, BST1, TMT1A, TSKU, EPS8L1, RGS17, NIFK, GNE, DUSP15, ARHGEF16, PTPN3, MYBPC1, STARD13, POLR3G, CALU, JSRP1, NHP2, SEC23B, NLRC4, CENPS, AXL, NOP9, TWSG1, HIBADH, SELENOP, RNF32, TFAP4, ERMAP, DGKH, GPC1, CASP9, ZGRF1, CEP128, SMPD1, THAP8, MAP1B, FCHSD2, ALDH7A1, METTL1, CD200, RPL11, MAP3K8, DNALI1, PROX2, MYT1L, GCDH, PTPN9, IGF2BP3, CDK14, CSRNP2, SPOP, RAP1B, USP13, TICAM1, ITGB3, CCDC102B, PXN, KPNA1, ACSL6, ANTXR2, PIGZ, NFAT5, IBA57, PADI6, HHLA2, FOXRED2, CCDC87, RBM28, TBX19, ACVR2A, PELI1, HSD3B7, ARHGAP25, CAPS2, LTV1, LIPT1, OSM, MYH14, TTN, SMYD5, IL36RN, PYCR1, HSPA2, RUNDC3B, MYL5, MYLK, ABHD2, CAMK2D, COL27A1, PVR, SLC2A1, SLC39A14, TYK2, RELN, TRIM36, PNRC2, NPHP4, ZSCAN16, MT1E, TSPAN16, RABGGTA, ELL, HRH2, CETN3, E2F5, ETS2, NXPE3, ZNF827, CCNT2, BMPER, HSPH1, TGFBR3L, ESYT2, DENND2B, TBC1D2B, PTPN18, NR4A3, HDDC2, MET, PSMD12, LYSMD1, RPL23A, TLE1, IFT56, SGSH, CCL5, CCDC50, UVRAG, EIF3E, RPL17, NUDT12, SHISA6, MAP2, CMC1, CTSA, FCN1, GTF2H3, SAT2, NUCB1, USP25, ONECUT2, EXOC4, CEBPA, GALNT13, GDPD3, ADAMTS7, HCLS1, SH2D5, ZDHHC18, HBEGF, TM7SF3, TATDN1, FSTL4, THEMIS2, RETSAT, APBB2, RASAL2, ZNF507, IFT57, NAV3, VAPB, PTPRN2, ZC2HC1A, WDR76, TSEN54, PEX13, SNX5, TRPS1, FAM193B, THBD, OSTC, RPS17, CEP19, SCP2, ZNF385B, HYOU1, STAB2, KCNN4, FAAH, DTL, KLHL24, TBC1D22B, KAZN, MYL9, DENR, SIDT1, C2CD2L, GPR161, EIF4B, ST6GALNAC3, SLC3A1, SLC50A1, ZNF470, SMTN, TTC19, CHSY1, GPN3, CEMIP2, PPARD, WDR91, HPCAL1, RRP8, EEF1A1, MTHFR, MRPL39, GABRA1, PIEZO1, PCDH7, F3, ELMO1, FAM3B, OCSTAMP, NCSTN, CEP131, SCARB2, THRA, YAE1, MTMR14, PTP4A1, MTUS2, SPAST, RAB7B, UBXN2A, P2RY12, VEPH1, NAGK, MMP15, CAMK2N2, DOCK6, GRAMD2A, IZUMO4, GCH1, HDAC4, MAB21L3, VIM, SPDYA, TFAP2C, PNMA8A, CHAC1, ESYT3, SH3TC2, N4BP2L1, TPGS1, SGK1, NFIL3, GDF1, BHLHE41, CCDC146, MILR1, DUSP2, SLC8B1, SCARA5, IL1A, GHDC, EEF1AKMT3, STX12, RCL1, SLC2A3, NTN1, IPCEF1, ZNF697, DLGAP3, BCL2L15, DESI1, GABRB1, TJP2, INPP1, EMG1, CXCL8, TMX1, HIPK4, METTL18, IDS, TMBIM4, RNF24, NXPE4, RPS27L, TMEM33, SNX2, ZBTB45, SLC12A4, TMEM236, SYNE2, RPL34, TUBA1C, ITGA6, STK40, TXNRD1, IL12RB2, ZDHHC8, KIF17, FBXO32, FOSB, CSRNP1, DNAJC21, ELOVL2, CFAP44, ABHD17B, FAM167A, SCPEP1, APC2, NUP188, STX7, CADPS2, TMEM154, TRAF2, RMND5A, AMH, LCP1, CCL25, PLEKHG3, CD9, TENT5A, GAPDHS, HS6ST1, ENTPD5, ZC3H10, ADA, HSD17B2, SAMD4B, RCN2, AGO1, SYT10, CYP20A1, NDRG1, SLC17A5, PSPN, PNO1, RIPPLY3, DHX34, CDH17, NLK, STIMATE, CIMIP2B, FNDC3B, IQCN, SPIC, SLC13A3, MAPK8IP1, PPIP5K1, CCL3, ZNF862, ACP3, SLC16A7, FTCDNL1, DHRS9, AGO4, CACNA1A, MAMDC2, PHTF2, UNC79, VPS18, ITGB6, PAFAH2, UNC50, SEMA3D, EPS15, RASGRF2, CHAD, MICAL2, SERHL2, MAF, BCL2L13, KLHL36, DRC11, DNAJA1, NHSL3, FFAR2, PCDHA13, CATSPERQ, HEPACAM2, H2AC20, TULP4, ENAM, CISH, COMMD1, BTBD19, C1QB, MANSC1, SYT11, GALE, TLR3, HELLS, CCL4, SUSD4, MVK, MOB3B, CAPN2, SRSF12, TRIM34, CSF1, GNPNAT1, NUMB, TXLNB, PLXDC2, AGAP1, RASA3, FAM186B, RGS20, TMEM245, BCAT1, DDB2, EXTL1, SPOCK1, ABCA6, MYEF2, THSD7A, MYO18A, CD55, BNIP3L, MS4A8, HSD17B14, SEMA3F, SH2D1B, ZNF395, PARP12, IGSF3, MFSD2A, TMEM237, SETMAR, NECTIN4, TMEM144, ATP1A1, WDR1, CCDC112, GATD3, GTPBP8, LRRN3, IRAG2, GGH, ATP2B2, SH3BP4, SEC14L2, KIF5C, ATG4D, RNASE12, ABCB1, TANGO6, DUSP11, ATP8A2, SYNGR2, MREG, USP12, PDZRN4, PLVAP, CLDN18, EPHA6, DENND2D, NICN1, AZGP1, FER1L6, SCG2, FAM177A1, COX7B2, VPS41, CFD, PFDN1, MXD3, LGALS9, GMPPB, PPM1F, PTPRQ, LIMK1, NLRP12, AHR, GDF11, MAT2B, MZT2B, CAMSAP3, DND1, POLR3H, RPL27, SGCD, TTC7A, COX18, MOB3A, NHERF1, NRROS, GCC1, RRAGD, SP110, TDRD9, WDR49, MALSU1, AKAP7, RPL31, MRAS, CCDC82, LAPTM4A, ATP8A1, TEX14, EIF2AK2, LVRN, BDH2, GK, ADORA2B, PECR, LYPD6, SPICE1, MPV17, TRIM38, TP53INP2, JAG1, ACVR2B, CMTR1, ETV3L, MCEMP1, FER1L5, MBIP, RALGDS, S100A3, CHMP2B, SHBG, ASPA, ABCG1, GRAMD1B, DNAJC24, ARHGAP15, KCNN2, SH3PXD2B, CLEC4F, TADA3, LY96, ADIPOR1, TGFBR2, IL12B, DNAJB11, IL4I1, PSTPIP2, CEP126, MMP14, ZNF283, PROB1, PIM3, BLVRA, SMC1B, ARG2, CLCC1, GRK3, PRELID3B, CYP19A1, ZSWIM4, CACHD1, SNN, IRF6, PTPN4, S100PBP, ZNF354C, EXTL3, FBXW9, ST7, MARCKSL1, MPHOSPH9, TPT1, TGM1, P3H2, KHK, PRADC1, CD46, MTHFD2L, TIAM2, GTF2B, PHYHD1, PELI2, HMOX1, CMTM1, CLEC10A, DAPK3, TTYH1, ATP11A, ABCC3, FBP2, TPST1, XRCC1, PCP4L1, HM13, CCDC148, FAM107A, HCN1, DGKA, PPDPF, MSMO1, PDGFD, TNFAIP2, CCDC191, RUFY3, BCL2A1, PNPLA6, DCST2, TMEM158, LRRC28, CBLN3, UBE2N, SLC4A3, ASAP2, TTC16, AKNAD1, NOD2, SEC22C, CNP, MAP2K3, DRAM2, RPL7, PRR36, NDC1, RNF187, TCTN1, TM4SF18, ISL2, MLLT3, NUDT18, MYO1D, NR1D1, ANXA1, TMEM243, ATRN, DNAJB5, ISG20, ZNF672, PET117, PTGS2, ATG14, TENM2, PTPRG, ZFP37, CD40, FICD, HSPA6, ZNF555, LRRC8A, PARVA, JAGN1, TRIM14, HK2, CEPT1, AREG, NDST1, IQGAP2
Column: 12864_2021_7643_MOESM3_ESM.xlsx-1_24_hpi_gene_pair_correlats-Gene_symbol_1
Caption: of central tendency, which reduces the number of potential spurious correlations [61], resulted in 11,**3**  Additional file 3. Outputs from correlation network analyses using DGCA with MEGENA and CON-24 and CON-48 input gene sets for GWAS integration

Genes (1174): CNTD1, CEP126, SDHAF2, AACS, GPR146, DNAJB13, ACOXL, NBR1, RUNDC3A, STBD1, E2F3, TTPAL, CCL8, TBC1D22B, ENDOG, MCRIP2, A4GALT, IBSP, SEMA3F, WNT5A, BTBD2, PAK3, VASN, EHBP1L1, PHLDA3, PPP1R3C, RPP40, OVOL3, ZSWIM4, IL36G, GTF3C4, ADCY3, SLC10A5, RASGEF1A, SASH3, EEF1AKMT2, CMKLR1, ZNF296, GCHFR, DPP9, ASIP, SERPINE1, STAT1, OXSM, SGCA, PCP4L1, RNF122, CD14, RIBC1, CAPN2, RETN, NCOA4, DCST2, DNM3, BAMBI, VWA1, PDIA6, ARMC2, ANKRD35, ITGB3, EMC6, EMP2, KCNS3, TTYH1, AGBL2, STAR, ATP2A2, SLC4A7, FDX1, MICALL1, PFN1, PGAP6, CMTM1, LUC7L, LTV1, CHRAC1, GPT2, TIAM2, HCRT, PARP6, SAMD4A, NDEL1, DRD4, CEP112, FSD2, CTTN, MACROD2, ADGRG1, GDF9, PDP2, RAB3C, ADGRG6, SPATA6L, CAMK1, RSL24D1, RHOBTB1, ADA, RGS17, GNL3, LGALS9, ZBTB45, CEP170B, ANP32A, NEURL1, AOC2, GPD1L, RND2, ZMYM3, SCD, HACD1, FNTA, CDK5, SLC5A6, CERCAM, NUCB1, KCTD5, EIF2AK2, ISL2, FOXO4, RHBDF1, DPYSL2, ENOX2, MOSPD2, SCHIP1, FMN1, CRY2, SHROOM4, SLC10A6, MOCOS, ISG15, TTC6, SNX15, FAM234B, TVP23A, PITPNM3, RHBDF2, NDRG2, ZNF580, CLCC1, PELI2, GALT, ZNF521, SPATA20, TMEM60, TMEM181, DGKE, ERP29, TMEM160, MPV17L, PTPRN2, HSPH1, ZNF599, MYO18A, AK1, MPZL2, MOSPD3, TBKBP1, ZBTB10, SLC2A4RG, HERC6, PIR, P2RX3, BCL7B, HS3ST1, CASTOR1, SHMT1, PLEKHA2, OSM, HMOX2, POLE2, TXNDC17, TMEM218, PSTPIP2, GABBR1, IFI27, PHLDB1, MRNIP, CFAP70, ZNF782, SLC4A4, MCUR1, QSOX2, TMEM38B, ELOVL5, PORCN, PABPC5, PODXL2, CBX1, CACNB1, ANGPT1, RTN3, SMPD1, ADAMTS7, USP14, ASAH1, TSKU, BAIAP2L1, PCDH7, PDXP, DNAH9, GSE1, ZNF461, RPS11, GTF2IRD1, FFAR2, TATDN1, OPRM1, PLCB3, MEIOB, TNFRSF21, PRSS12, MEFV, KLF13, JAKMIP3, SULT2B1, ZBTB7C, ZC3H12D, TCEAL4, TANGO6, CXCR3, HYKK, TTC19, TBC1D12, HPS1, SLC1A3, SAA2, CNTN3, NDN, NAPSA, SCPEP1, SEMA4B, HSD17B12, TRMT2B, DDIAS, SELE, PSAT1, TRAPPC2, PHRF1, ANAPC11, PPL, SDCBP, RNF112, TCIRG1, HPSE2, SFI1, ZNF771, RICTOR, TTLL3, RSPRY1, ABAT, CALU, FRMD4A, AMACR, ARID3A, ZSCAN21, SCARA3, SACK1A, TBC1D2B, NNAT, NAGK, SCP2, WNK4, PDK2, GTF3C1, GNPNAT1, MYC, WDR11, EMG1, VCL, DYNLRB2, ABL1, KDM1B, FCHSD2, ATP2B2, SRPX, MYL4, TIMM10B, MOSMO, NAV3, NKIRAS1, LGALS8, NIPSNAP1, VPS35L, CTSZ, MYLIP, ALDH2, FANCE, ATRNL1, IER3, CCBE1, RPS4X, SHISA6, PABPC1L, TDRD1, LDB2, CEP78, RAB26, NCKAP1L, KAT2A, VDAC3, SLC20A1, CD40, FBXO30, NOP9, SULT1A1, MAP3K5, RAB30, MED11, TSHZ1, HPS6, CFAP53, MXI1, GOLGA2, UNC93B1, ARHGAP28, ACAD10, TMEM117, EHF, CELF2, CCIN, SNAI1, TMEM129, ATP2B4, TNNI3K, TULP2, DNAH8, GBF1, LRAT, CCDC34, DNAH17, BYSL, STIM1, ZNF713, DOK6, ARSH, FASN, DNAJB5, EGR2, ARSA, ECH1, EDA2R, PPIF, TENT4A, DAGLA, DNAAF19, ROCK1, MORF4L2, ARL13A, FAAP20, CD82, ABHD3, ZMIZ1, NFKBIE, TRIAP1, IL17RB, PDE8B, SYNE3, NPLOC4, ANKH, CCDC126, GDI1, MCMDC2, SINHCAF, UNC5B, NFKBID, TTC16, GMPR, VGF, SOCS3, SIX5, MS4A8, SMIM1, PHF2, CEP43, NFKBIL1, DDX28, PAFAH2, POLD4, RGCC, PDE6C, PLA2G15, CCT6A, FMNL1, EDA, PCBP4, PRICKLE1, NXF1, CHD9, NEIL1, ERC2, ZNF768, FOSL1, SRF, SBK1, RNASE13, ESR1, PTPRCAP, NCAPD3, RPS17, CCDC167, PNPLA4, COX14, HORMAD1, SLC6A4, RNF113A, RBPMS, DENND4C, HAS2, TNIP1, ANKRD66, IL13RA1, SYCE2, ABCE1, GHDC, RNF41, RPL32, LIPG, GUCY1B1, ACSL5, GADL1, NUDT12, CPT1C, ZNF32, ARHGAP17, ZSCAN30, SH2D7, DENND5A, LHB, SH3BP5, TEDC1, RNPEP, NPAS3, UBXN8, SPEF1, UBD, HSD17B8, LRP3, FRYL, SH3RF3, TXNL1, MAPK6, CMKLR2, TRDMT1, PLEKHH3, MYO1H, VIM, MAOA, SNAPC4, CD151, ITPRIPL2, SELENOW, RAB11FIP1, SAMD10, NFE2L1, NAT14, APLN, LRCH1, LRRC36, BORCS7, BICRAL, IRF7, CES2, NQO2, SERPINB5, SLC24A4, EDN1, SYMPK, HPRT1, VMA22, TTC31, CLN3, SLC39A14, DUSP8, CDC42EP2, HYAL1, MPV17, KLF5, FRMPD4, PRKAG3, CCDC9B, SCIMP, FBXL8, ERRFI1, MND1, CCHCR1, UQCR10, WHR1, CEBPB, TMEM17, SORCS1, AJM1, C4BPA, ZNF326, MERTK, KCTD14, GRTP1, CYB561A3, ELOVL2, DVL1, CA4, CBX6, DCAF10, ABCA3, GJA1, TARS1, TMEM109, GAL3ST4, NAALADL1, PAOX, FTL, RNASE6, NLGN4X, MMP14, IFITM3, GGCT, AASS, ASGR1, NRXN2, IL27, MISFA, SMURF1, SH2D4A, ENO4, FCAR, CDH11, TLCD2, PLPBP, RAB40B, ZDHHC1, CCL5, SLC39A5, EIF1AX, PIK3R5, AKIRIN2, ARL6IP1, EIF3E, MT-ND4L, CNN2, MMP25, FGF18, RNF216, HENMT1, MYO16, UTP14A, BTK, BLVRB, SYCP3, TRPM6, PLCD1, MYO1A, RPL17, PACS2, YPEL3, HMGN3, NOP14, TSPAN18, ZNF529, HESX1, SVIP, SPRED3, NCR3, HS3ST6, DMAC2L, XRN2, SFXN5, TRAF5, CCL3, SDF2L1, SEMA4D, BCAS1, IGF1R, TAF9B, AMH, PSMD3, UGDH, LRRC32, CEMIP2, TRIM34, AK7, CCDC8, ELOVL4, RBPMS2, UNC79, YOD1, ADD3, APBB1, CSF3, CACNA1E, SLC39A10, EYA2, PNPT1, FAM229A, CCL2, FAR1, VSIR, JAGN1, FADS6, ASCL4, ZBP1, VAMP5, UBTD1, PPP1R15A, TRAF3, HDDC2, LIG3, FNBP4, ZFHX3, KHK, DOCK11, DOC2A, SYN1, UNKL, CCDC88B, PCDH15, JAM3, CDADC1, TIMM10, MRAS, SERTAD1, LSMEM2, BCL2A1, EML5, TP53TG5, GNB1L, ACAT2, RDM1, TENT2, SKP2, ORMDL2, HLX, TGIF1, TTC21A, MGAT4A, MYPN, SLC6A20, GCC1, IL34, PRADC1, AHRR, SUFU, IL11RA, CARNMT1, RALGPS1, CCDC92, TAF7, MTHFD2, BPNT1, SLC25A43, TRPS1, CDH1, TRMT6, MARCKS, SDS, ZNF423, VWF, KANSL1L, OTOA, ZNF444, RBP4, MAP3K8, DUSP15, AFG2A, NAT16, SIK3, BIN3, FADS3, RD3, DNAH3, TMEM119, ZBTB46, CDC25C, POU2F2, DBP, C7, ALG13, ACAP3, RYR1, SAT1, LINGO3, RIOK1, FDPS, DNAJC12, CHRM3, IL2RG, NR2F2, NEURL1B, TMEM135, LDLR, GALNT6, SIGLEC8, LTBP3, LTO1, GSTP1, HEPH, TP53INP2, DNAH5, NRM, DNAJC24, NPEPPS, MMUT, TPST1, ONECUT2, RBCK1, ANTXR1, TPCN2, NECTIN2, AFF4, CDK2AP2, PRKCB, LRP5, LIMK1, BOK, PTBP3, PRCP, GGH, PAPSS1, ATP6V0A2, MRPL27, SH3TC2, RNF24, PDHA1, NKPD1, RPL38, TMEM158, S1PR2, ANK3, THRSP, CUX2, CDCP1, TUBB2B, STPG2, TREML2, CLCN7, DESI1, NDRG1, KCNK6, PDE12, KDM6B, LACTB2, AAMDC, ITGAX, NOCT, ZNF711, CCT5, WDR87, RNF128, ADAMTS20, PLSCR3, FOXS1, GPR161, MAP7D2, SYNPR, CHL1, PLAUR, TPM4, IRAK2, XBP1, TMEM268, REM2, CMC1, BEST3, GK, C5AR1, CLIC1, LTB, UBA7, PAM16, PARP10, PRELID3B, WDR73, FUS, IRF9, SAC3D1, VEGFC, NOXO1, RPS24, RNF103, RPL18, CERS3, TLR8, ACTG1, CARD14, NRN1, DMBT1, ARL5C, CHTF18, ITPRIP, SLC35G1, USP54, CASP7, DMC1, VPS37C, KCNK17, CDC25A, DGAT2L6, BEST1, LCP1, SUSD6, RYR3, TSLIG3C, IL1B, LIN9, METTL1, RPL39, ZNF831, ZBTB47, DLG2, NTN1, CCR5, CILK1, PITPNM1, SLC2A12, PURG, FAAH, SELENBP1, TRIM8, ADAMTS9, PFKFB2, GLRX2, PLK2, PLAAT3, SPATA33, TNF, ACYP2, NUP210, ABHD8, GDPD3, CDKN2AIP, TLR3, ARL3, NLK, RENBP, GZF1, ESRRA, ARL9, SLC29A3, GCH1, PLEKHA6, PTGS2, PC, DAAM2, TGM3, SURF6, LZTS2, MT1E, SYT2, WDR93, ALOX5, DNAJC1, SVIL, PEX7, DNAJC5B, CYSTM1, GAB3, SLC60A2, SCNN1D, TMC7, KDM5A, VNN2, AKAP6, IL1R2, ITGB3BP, IDH3A, MEDAG, PMS2, CTSD, MED14, ARPC5L, SLC41A1, GPN3, LYPLAL1, UNC5A, ZNF385C, KLHL13, ZSCAN25, RPF2, CHCHD6, GABRA4, SCARF1, YRDC, ASPH, SMYD5, RPS3A, CDH4, ZSCAN26, AP1S2, TEX14, MEGF8, ELOVL6, TCF4, MACROH2A2, FBXL6, PSMD12, SCAMP1, CNPY3, MMP1, ZNRF3, CDH15, ABHD5, MAP2K1, PTGDR, PLD1, AKAP7, PHLDA1, SWAP70, TACC2, CABLES1, PIEZO1, RILPL1, CIB2, HDAC11, MRPL10, TREM1, RAG2, LDHA, ETV5, NAT1, ZMYND19, SKA1, AK3, TRANK1, RSAD2, GRINA, CCR6, SRSF12, FHL1, TET1, WNT11, IGSF8, ZC3H12A, PRIM1, RPL13, ACAD9, CHST1, SDCCAG8, PEBP4, WNK3, PCSK6, EHD1, ULK3, SERHL2, MORC4, CDKN2D, USP12, ANKRD22, CNP, TUBB, HS6ST2, SLC20A2, FUZ, GPR158, B3GNT8, CYSLTR1, TMEM236, LYPD3, ZNF331, BOD1, EBI3, ACSL4, ELL, PSPH, PIK3IP1, IL1A, TRPC5, PRDM1, P2RX1, CCL4, KCNMA1, CLCF1, C2CD2L, ZNF554, MKNK2, NTM, RYBP, SAMD4B, RRS1, MAGEH1, PTPMT1, CHST12, MBNL2, HRH1, NKAPL, USP31, APEH, CYP3A4, ECHDC3, TM7SF2, UBE2D4, RNF138, NOL9, ASB9, TTC38, CAMKK1, GDA, NFKB2, EFNA2, MLKL, RELB, PRXL2C, TMEM201, HGSNAT, CFAP161, DHCR7, SUSD4, F3, TMEM161B, SEC22C, TCTN3, LY86, ZBTB3, PVR, TNFAIP3, PDE2A, PXDC1, THEM6, BEAN1, LDB1, TMEM52B, PPRC1, SMTN, U2AF1L4, GDNF, CISD3, POU3F1, IL1RAPL2, ZFP41, PGAM1, TDRD9, PDCD4, TFAP2C, MRPL15, PTRH2, CELF1, JHY, ATP7A, TNXB, ABCA7, TLR10, DUSP5, CLDN7, KIF6, COL26A1, ATP23, WWC3, SHCBP1, CMTR1, ST8SIA5, MZF1, FLI1, RNF141, SRFBP1, SHBG, SPECC1, ASAH2, MTMR7, THRB, EIF2B4, CDHR5, SYP, DSCAML1, PARM1, CA11, LRRC74B, SERPINC1, TACR1, PSTPIP1, LYSMD3, MYO5C, NPHP4, MTCH1, GAPT, AVPI1, EDARADD, NLRP12, CPA3, JAG1, NPM3, INPP5F, NKAIN3, EPB41L3, HNRNPH2, MAPK10, CHRNB1, GNAL, FAM8A1, SLC66A3, CENPL, TMEM143, OFD1, JRKL, CPAMD8, TMEM126A, DCBLD1, TAF4B, EBP, SYT10, ENPP6, PRPF40B, RBM3, AIF1, ENTPD5, TRAM2, ZDHHC15, CFD, MOG, PLAT, MMP15, LAT, NME4, LRFN5, FLNB, AGPAT4, SLC26A6, GRIN2C, ASL, APOBR, AHI1, ABCC1, INKA1, SYT7, SPRED2, SERPINB2, AIFM2, GABRB1, PABPC1L2A, ARHGEF28, ELN, CATSPER2, TOX, AIFM3, ATAT1, ANO9, RNF187, ITGA5, FNDC4, PTPN9, HSD3B7, ATF3, PMAIP1, IL6ST, GGT1, DEFB115, FCHSD1, NDUFAF2, DHX34, SLC7A11, SFMBT1, TRIM21, IRF3, TNFRSF8, IGIP, RANGRF, RHEBL1, RANBP17, TTYH2, ZNF839, ARMCX2, NRIP3, HDAC6, IGHMBP2, PPP1R1B, MTUS1, GPM6A, MST1, VPS37D, ZFP57, ACTB, TIMM8A, TIGD2, KSR1, ZNF891, DYNC1H1, ACOD1, STAT2
Column: 12864_2021_7643_MOESM3_ESM.xlsx-1_24_hpi_gene_pair_correlats-Gene_symbol_2

Paper: PMC8117616 (part 2 of 3)
